Paper: PMC11098742
Source: Rummagene, which extracts columns of genes from supplementary tables. Genes are given as human symbols even where the study used another organism, and not in the table's order.

Column: 41556_2024_1401_MOESM2_ESM.xlsx-Supplementary_Table_1-Gene_names
Genes (408): RPL11, PRPF19, PCMTD2, FYTTD1, SART1, MCM5, ATF7, IMMT, XRN2, DDX17, RBM39, HNRNPAB, SNRPD2, HNRNPH3, CENPV, KMT2A, CUL5, HNRNPDL, THOC6, RBBP7, GRN, ERH, PRPF8, NSUN2, H3-3A, RPS11, DDX39B, PAF1, RPS28, AURKB, TARDBP, HNRNPF, EIF4A3, ALYREF, NCBP3, PGAM5, HNRNPA3, JUP, POLR2I, MYL6, SUPT5H, MTA2, SUGP2, PRPF4, RECQL5, DEK, YBX1, CDC73, H3-7, DDX21, SLC25A13, EED, BAZ1B, APOBEC3B, MB21D2, RPL27A, RPS6, RALY, SAP18, ERCC8, GTF2H3, PRPF6, SNRPA, TRA2A, HNRNPA0, SLTM, SNRNP70, TFRC, PRPF31, SRSF1, YTHDC1, CBX5, GTF3C4, SCAF11, U2SURP, TASOR, DHX9, THOC1, CDKN2AIP, TOP1, TOP2A, RPS9, RPS3A, SMU1, TAF15, NGDN, NCBP2, UVSSA, ZC3H11A, PSMC1, RNPS1, ADAR, RPL7A, NONO, POLR2F, RPS24, CTR9, NFIC, PNN, RPL14, SRSF9, THOC3, LAMB1, GTF2I, ELOB, MACROH2A1, CTCF, HDAC1, SUPT6H, SKP1, SRSF8, DSC1, CMA1, NFATC2, RPS19, RAB3GAP1, PRMT1, NUP210, YEATS2, SETX, RBM12B, PARP1, CHERP, SNRNP40, RPL32, LEO1, PHF3, MAPK3, ELOC, RPL6, NHP2, CUL4B, TOMM22, ZNF207, HNRNPH1, H4C1, HNRNPUL1, GNL3, POLR2A, SF3B5, ZMYND11, DDX50, GTF2H1, REV3L, RPRD2, SNRPC, PSMA5, U2AF1, RUVBL2, HSPA5, THRAP3, DDX5, RNGTT, BCAS2, SAFB2, HNRNPM, RPS3, BUD31, POLR2H, POLR2C, KRT2, SF3A2, SPOP, HNRNPU, POLR2J2, RPL12, HNRNPL, KPNA2, DDX39A, GPN1, ILF3, ZNF446, THOC2, POLR2L, SCRIB, DIDO1, TRIM28, SCAF1, HSPA8, SLC25A1, SF3B3, SNU13, ZSWIM9, RPL13, ATAD2, NKRF, SLC25A10, FHL3, SF3A3, RPS15, RPL19, PPHLN1, RPL8, ELAVL1, EIF4B, FLNA, MRPS23, RBM15, PTCD3, SON, UQCRC2, DKC1, KHSRP, SFPQ, SPTBN1, RPL27, SF3B6, RPL4, RPS5, NOP58, TF, POLR2G, BANF1, SETD2, HNRNPK, WDR33, RUVBL1, TRIM21, TRA2B, WTAP, RTCB, SNRNP200, HSPB1, POLR2B, DDX53, H2AC21, ELOF1, DNMT3A, NPM1, MFAP1, COL4A5, KPRP, HIC1, PCBP2, EBNA1BP2, SPTY2D1, RPS23, SPEN, YBX3, SNRPF, PHIP, TCEA1, SRP9, RSL1D1, DAP3, HNRNPA2B1, RPS18, CBX3, LMO7, POLDIP3, BCLAF1, PUM3, RPS12, SNRPE, MRPS31, MRPS10, EFTUD2, NUDT21, INTS3, SYF2, SNRPD1, OR2L8, RBM8A, LMNB1, RPL5, RBBP4, SNRPD3, PHRF1, SRSF7, RPL15, PPIG, DDB1, WDR76, RPL10A, MCM3, LMNA, ZNF326, PHB1, SRRM2, THOC5, CDCA8, HNRNPH2, MAGOH, NSA2, RPL18A, NCOA5, SRSF6, NCBP1, RBM25, PLRG1, NUP155, POLR2E, SLC25A5, PCMT1, RPL7, BUB3, THOC7, HNRNPR, SF3A1, VDAC2, CBX1, ARMC5, RPL18, PTBP1, SEC13, ZSCAN12, MAGOHB, MTCH2, DPY30, HNRNPD, TUBB8, HSD17B4, VCP, CHTOP, RPL13A, BRIX1, YLPM1, RPS15A, AKAP8, CCDC71, NUMA1, RPS8, NOL6, PSMD2, DHX15, PCMTD1, SUPT4H1, RPLP2, SMARCA5, H3C15, GAR1, RPRD1A, CWC22, PPIA, CDC40, POLR2D, HSPA9, SF3B2, RPL3, TGM3, SPTAN1, NDC1, PRPF38A, REXO1, ILF2, VIRMA, XRCC6, PSMD11, AAAS, SUPT16H, RPLP1, RPRD1B, POP1, HDAC2, SRSF3, RPL30, TXN, TTF2, BAG2, NUP35, SRSF10, CDK2AP1, MKI67, DDX54, ACTL6A, TELO2, CUL4A, RBM10, SYNCRIP, RPAP2, TUBA1C, SAFB, RBM17, MCM7, SERPINB6, RPS16, H1-5, SSRP1, POLR2K, CCDC9, MATR3, ARHGAP26, PCBP1, SCAF4, U2AF2, ACIN1, FHL2, PPIH, SF3B4, MON2, TIAL1, HNRNPC, RPS25, INCENP, SUB1, KHDRBS1, TASOR2, SAG, SKIC8, SF3B1, UQCRC1, IWS1, RPL21, VDAC1, ZNF512, SNW1, PHB2, ERCC6

Column: 41556_2024_1401_MOESM2_ESM.xlsx-Supplementary_Table_2-Gene_names
Genes (457): BANF1, PAF1, RPS14, POLR2C, RTCB, POLG, CCDC71, MCM3, CHTOP, SETX, RPL11, YBX3, ATF7, POLR2L, POLR2J2, HNRNPR, RPLP2, YTHDC1, RECQL5, ERLIN1, TXN, TTF2, RPL21, RUVBL2, CTR9, THOC3, PCMTD1, SUPT16H, CDC40, SUPT4H1, JUP, MRPS10, SAP18, NOP58, TUBA1C, CHERP, NDC1, TOP2A, CLK3, STOML2, THRAP3, RPS19, WTAP, BAZ1B, RPL27, DPY30, DHX9, KMT2A, H3-3A, HNRNPH3, REV3L, MAGOHB, NUP155, RPS16, TASOR, RBM10, NUDT21, ELOF1, IWS1, RBM22, RPLP1, RPRD1A, PPHLN1, RPS15A, RPL13A, POLDIP3, SF3A1, PLEC, MRPL49, DKC1, CBX3, TRA2A, PARG, RPS3, TUBB8, RPL7A, RPRD2, MRPS5, H2AC21, SLC25A13, SLC25A5, NSA2, MBD2, PSMD6, MYL6, RPL5, NFIC, ZMYND11, HDAC1, HNRNPU, PLRG1, DIDO1, H3-7, SART1, MRPS23, ERCC3, MAPK3, EBNA1BP2, RNGTT, HNRNPH2, MAGOH, ZNF800, PHIP, SON, CCDC9, HNRNPK, GAR1, REXO1, GRN, U2SURP, TOMM22, SEC13, RPRD1B, KCNB1, CALHM6, DAP3, SFPQ, PWWP2A, RBM25, RBM39, POLR2H, SNRNP200, CDC73, HSPA9, HSPB1, ATAD2, RPS24, RALY, RPL6, POLR2E, CUL4B, TGM3, SMU1, U2AF2, LMNB1, SNRPF, POLR2I, MRPS21, PSMC1, NKRF, PRDX1, BAG2, NUMB, RPL14, MATR3, POLR2G, SRSF7, UQCRC2, XRCC6, RPS28, INCENP, KAT7, YLPM1, SUZ12, AAAS, PHRF1, HNRNPDL, TRIM28, SPTAN1, SLC25A3, MRPL44, ZYX, ZNF512, CUL5, SSRP1, CHD4, DLST, PHF3, MB21D2, POLR2K, TFRC, DDX39A, TARDBP, MFAP1, INTS3, ERCC6, HNRNPUL1, SRSF3, SNRPD1, MICAL3, THOC1, ACTL6A, SUPT5H, YBX1, ERH, HNRNPH1, SNRPE, ZNF446, CDCA8, POLR2D, HNRNPA3, PSMD11, SERPINB6, MRPS27, SPTY2D1, RPAP2, SKIC8, RPL18, ALYREF, SNW1, RPL10A, NONO, PRPF31, RPS15, DHX15, THOC6, FBL, RPL4, SPTBN1, ZNF207, SUGP2, RPS9, KPNA2, PARP1, PPIG, MRPS31, MRPS7, PCMTD2, POLR2A, SCAF1, NPM1, MKI67, LEO1, PRMT1, RNPS1, SNRNP40, MRGBP, RPL28, BCLAF1, SLC25A32, DDX21, THOC5, NSUN2, SNRNP70, ARMC5, HDAC2, CBX5, RPL15, RPL24, SLTM, PPIH, SPOUT1, RPL12, DSC1, EFTUD2, DNMT3A, NCBP3, PHF2, RPS5, MTA2, RPL18A, RPL29, SRP14, VCP, SF3B1, DDB1, COL4A5, PSMA5, HNRNPA2B1, ZC3H11A, SRSF1, MYCBPAP, EED, RBM8A, DDX50, RPS2, ZC3H14, PCBP2, SPEN, DDX24, PPIL1, DEK, POLR2F, SCAF4, SRRM2, IMMT, AKAP8, TBC1D10C, PRPF4, GATAD2A, RBM17, CHD2, RPL27A, THOC7, LYZ, SF3B5, OGT, RPS11, CUL4A, HSPA5, HNRNPF, SKP1, DDX39B, RPS12, NOL6, H4C1, SUB1, RSL1D1, PTCD3, NCBP2, PRPF6, KHDRBS1, RPS6, NUMA1, RPS18, SYF2, DDX54, HNRNPM, LMO7, DDX56, MRPS9, RUVBL1, SNRPA, TASOR2, SUPT6H, SRP9, RPL8, DDX5, NUP35, ADAR, TIAL1, BRIX1, MCM7, RBBP7, EIF4A3, TAF15, SAFB2, PNN, HNRNPA0, TRA2B, SLC25A10, RBX1, PCBP1, SNU13, RPS23, CTCF, HSD17B4, SCRIB, RBM15, NCOA5, NAT10, SLC25A1, SRSF8, GATAD2B, HNRNPAB, HSPA8, TRIM21, PPIA, CENPV, XRN2, LMNA, RPS8, PHB2, LAMB1, TF, RPL7, CEBPB, DSG1, RBBP4, DLAT, ILF2, SNRPD2, KHSRP, MACROH2A1, SETD2, RPL30, RPL3, NFATC2, GTF2H4, SNRPD3, GTPBP4, DDX17, VIM, MTA1, PUM3, GTF2H1, AURKB, RBM14, FYTTD1, GTF2I, DDX53, U2AF1, SRSF9, ILF3, PSMD2, PTBP1, GNL3, LGALS1, SF3B3, KRT18, UQCRC1, PGAM5, ACIN1, SF3B2, SMARCA5, FHL3, ZSWIM9, RPL32, GPN1, ELAVL1, FHL1, SCAF11, HNRNPL, POP1, H1-2, SAFB, SNRPC, VDAC2, NOP56, SAP130, ERCC8, PCMT1, KPRP, TCEA1, SRSF10, PHB1, UTS2, WDR76, RPL19, KRT2, RPS3A, TOP1, SF3A3, H3C15, GTF2H3, NHP2, H1-5, BCAS2, ELOC, PRPF8, CBX1, ELOB, CFAP91, MCM5, CWC22, ZNF326, RPL13, ANKRD30B, SAG, UVSSA, THOC2, PRPF19, NGDN, RPS25, HNRNPD, SF3B4, EIF4B, BUB3, POLR2B, FHL2, RBM12B, NUP210, NCBP1, TELO2, FLNA, GTF3C4, DDX1

Column: 41556_2024_1401_MOESM2_ESM.xlsx-Supplementary_Table_3-Gene_names
Genes (187): SLC25A1, DHX30, RPL27A, MCM6, H4C1, ELOB, PRDX1, PCBP1, MB21D2, MCM3, ZMYND11, LEMD2, KRT6B, RFC4, HNRNPU, HNRNPAB, DCD, DSG1, EIF3F, ERLIN1, JUP, HNRNPH1, LMNA, GRN, MTX2, PAF1, SOWAHC, H1-5, MGST3, ZNF326, HNRNPF, NBN, HNRNPA2B1, EFTUD2, DDX5, ACIN1, DDX10, DDB1, SMARCA5, TPR, AKAP8, TXN, SLC25A5, TGM3, ELAVL1, DAPK3, BCLAF1, HNRNPA3, NPM1, EBNA1BP2, SKIC8, EPG5, SNRPD1, POLDIP3, DDX18, PPP1CA, UQCRC1, RPS4X, CHAF1A, DSC1, CHTOP, CEP170, NUMA1, ELOC, POLR2E, HSPA9, RFC3, POLR2H, ACTB, CUL5, EIF3G, HNRNPM, RPS6, SSBP1, ATAD5, TBC1D10C, TOR1AIP1, UQCRC2, RUVBL2, KPRP, ABCA1, HNRNPDL, POLR2A, EIF4A3, DLAT, MRE11, H1-10, ERCC6, PHIP, CTR9, OR2L8, MAPK3, RSL1D1, FSAF1, CEBPB, RBM15, STOML2, MKI67, HNRNPL, RPL7A, CHAF1B, CENPV, SNRPD2, YME1L1, RPS11, HSPA5, LEO1, RPL13, H1-2, HNRNPD, AFG2A, COIL, PGAM5, RAN, CBX3, TCEA1, PHB1, LAMB1, PRPF8, DDX17, SLC25A3, NOP2, RALY, EIF3A, ZMYM3, SF3B5, DSTN, SNRNP200, FHL2, PRPF19, CFL1, FHL3, CBX5, NIP7, HNRNPK, MCM5, SRSF3, MACROH2A1, NONO, CDC73, RPL37A, RFC2, PPIA, VDAC2, PPP1R9B, PCMT1, SPEN, EIF3B, SNRPF, TOMM22, YBX3, CBX1, FIP1L1, YBX1, DHX15, ZSWIM9, ILF2, MCM7, FAM120A, ADAR, CCAR1, PCMTD2, FLNA, HSPA8, DLST, SF3B1, MATR3, RNF7, RPL13A, RRP12, ERH, SNU13, PHB2, BANF1, PRPF31, RNPS1, LUZP1, IMMT, LGALS1, RPS9, SRRM2, UTP20, TOP2A, KRT2, PCMTD1, RPS13, LMNB1

Column: 41556_2024_1401_MOESM2_ESM.xlsx-Supplementary_Table_4-Gene_names
Genes (387): MRPL49, KRT2, SF3B6, PARG, FHL3, SCAF1, RPL13A, APOBEC3B, SNRPD3, DNMT3A, SF3B1, BANF1, SF3B5, NPM1, ERCC3, PRPF31, RPS15, TXN, KAT7, MRGBP, RPL18, DDX21, DEK, PAF1, SKIC8, SYNCRIP, GPN1, NAT10, SRSF10, THRAP3, TASOR, SNU13, SAP18, CTR9, CHERP, RPS18, THOC1, GATAD2B, SPOP, UQCRC1, HNRNPL, POLR2E, THOC2, SNW1, RPRD1B, DKC1, POLR2D, MATR3, RBBP7, MRPS23, SRSF9, HDAC2, SRSF3, BRIX1, SLC25A10, SCAF11, MCM5, DDX39B, RBMX, HNRNPF, LYZ, CHD2, NFIA, SNRPD2, LAMB1, SAFB2, MRPS7, RPS16, TF, SUPT5H, SRRM2, VIM, RBBP4, NCBP1, BCLAF1, DDX5, PGAM5, ZMYND11, HNRNPC, RPL4, COL4A5, LMNB1, DDX1, RBM15, EIF4B, SRSF1, CBX3, HNRNPA3, ZSCAN12, CDCA8, YBX3, RPL13, UTS2, SLC25A5, IWS1, AURKB, EFTUD2, SRP9, CUL4A, ILF2, RPS9, RUVBL1, ANKRD30B, DDB1, RPL30, ERCC8, HSPA9, RPL32, PTBP1, RPS14, U2SURP, RPS28, SAG, SUPT6H, EIF4A3, VDAC1, TRIM21, DDX50, RPS19BP1, RPL19, CCDC71, RPL15, H2AC21, ZYX, SRP14, LGALS1, POLR2F, POP1, KHDRBS1, SF3A1, TELO2, ARHGAP26, ACIN1, RBM12B, RPRD1A, HNRNPDL, CHTOP, SNRPA, ELOC, NOL6, RSL1D1, PRDX1, FHL2, SF3B2, HNRNPK, PWWP2A, RPS25, ZC3H14, RPS3A, POLR2K, PRPF8, SYF2, CFAP91, ERH, SON, ZC3H11A, PARP1, ZNF512, PRPF19, RPL28, PPHLN1, TAF15, NUMB, TOP2A, RBM10, TOP1, LEO1, HNRNPA2B1, TRA2B, RPL5, DHX9, BUD31, RAB3GAP1, PTCD3, GNL3, CUL5, ADAR, HNRNPR, HNRNPU, RPS6, RALY, NCBP3, SNRNP40, SETX, HNRNPH2, CDKN2AIP, MFAP1, AAAS, POLR2I, ZNF800, BCAS2, PHIP, INCENP, U2AF2, ZNF326, THOC5, HNRNPD, CDC73, SNRNP200, SPTAN1, ACTL6A, ERLIN1, VDAC2, NGDN, RPS4X, RPL8, RBM28, NUP35, DDX56, CENPV, DDX17, MRPS10, PCMT1, MCM3, PHF3, TFRC, NCOA5, SLTM, RNPS1, SNRPD1, RPS12, RPL6, MRPS21, TGM3, NHP2, DDX53, THOC3, REXO1, DSG1, RPS5, RPAP2, WDR76, FLNA, JUP, MTCH2, RPLP2, ALYREF, MKI67, KMT2A, RBM22, ELAVL1, KPRP, RPL3, WTAP, MAGOH, RPL12, HNRNPH3, RBM17, MACROH2A1, UQCRC2, EBNA1BP2, H1-2, RPL18A, RPL29, RPL27, MRPS27, KRT18, MTA1, PNN, PCMTD2, VIRMA, TTF2, SAFB, NKRF, BIRC5, SCAF4, PPIA, ATF7, NCBP2, TBC1D10C, HNRNPM, H4C1, MAGOHB, SMU1, DPY30, RPS11, POLR2B, SNRPF, HSPA5, SF3A3, KIAA0586, THOC7, TARDBP, RECQL5, H3-3A, HSPA8, H3C15, SMARCA5, PCBP1, SRSF7, SUPT4H1, RTCB, H3-7, RPLP1, RPS23, SUZ12, SUGP2, NDC1, BAZ1B, GAR1, PHB1, RBM14, RPRD2, RPL10A, NOP58, GTF2H1, NSA2, HNRNPH1, REV3L, ZSWIM9, ELOB, RBM8A, FHL1, SPTY2D1, POLR2L, CBX1, GRN, RPS8, TOMM22, SRSF8, EED, POLR2H, MRPS9, YTHDC1, RPL7A, H1-5, PPIL1, PCMTD1, ERCC6, POLR2C, RPL7, DAP3, SF3B3, RBX1, ZNF446, HNRNPAB, SPTBN1, PHRF1, SPEN, DHX15, UVSSA, DDX39A, PRPF6, FBLL1, DLST, HSD17B4, DDX31, SNRNP70, FYTTD1, CBX5, DSC1, DHX30, AKAP8, SLC25A13, THOC6, NUP155, RPL14, TASOR2, SNRPC, MAPK3, POLR2G, YBX1, RUVBL2, CDC40, LMO7, GTF2H4, POLR2A, PRPF4, DDX54, ILF3, NFIC, CUL4B, PHB2, NUMA1, SETD2, MB21D2, RPS3, TRA2A, GATAD2A, RPL27A, SLC25A1, LMNA, PLEC, RPS19, MTA2, XRN2, SNRPE

Column: 41556_2024_1401_MOESM2_ESM.xlsx-Supplementary_Table_5-Gene_names
Genes (448): AAAS, SNRPE, CDC73, TOP2A, POLDIP3, SUPT5H, RPLP1, RPL18A, SRSF9, RPL10A, RPRD2, U2SURP, THOC1, FLNA, NHP2, SLC25A13, RPS23, HP1BP3, RPS12, RPL12, PSMC1, AKAP8, PTBP1, CBX1, ACIN1, REV3L, EED, DIDO1, MTX2, TAF15, NOP58, TELO2, ALYREF, PRDX1, PRPF8, RPL15, H4C1, RBM10, POLR2H, NDC1, CROCC, MKI67, PRP4K, RPS15, RPL13, POLR2B, RUVBL2, MRPS7, HCFC1, OGT, ZYX, IWS1, ZMYND11, INTS3, NCBP2, NONO, TOMM22, CDCA8, SRRM2, RPS18, RBM15, DDX50, MRPS10, HNRNPM, NOL6, SPTY2D1, ZC3H11A, RPS28, LMO7, CHERP, NCBP1, PRPF4, ERH, POLR2E, EBNA1BP2, HNRNPH1, DDX54, RPL27A, NFIC, RPS24, KPNA2, SF3A3, RPL18, PPIH, DHX9, RPL30, RPL5, MTA2, RPL3, SPTBN1, HNRNPF, GTF3C4, CRNKL1, EIF4A3, UQCRC2, BUB3, PUM3, SLC25A5, WTAP, SCAF4, H2AC21, ZNF512, ELOB, TOP1, LMNB1, ARMC5, FHL3, RPL9, U2AF2, RSL1D1, DAP3, SNRNP200, VIM, RECQL5, SART1, SLC25A1, SUPT6H, RPL8, PRMT1, FUBP3, OR2L8, KHDRBS1, RBM12B, SNU13, HNRNPD, NPM1, SLC25A3, MAPK3, RPAP2, RBBP4, SRSF10, H1-2, SETD2, VDAC2, MYO18A, SNRPA, ZNF326, RPS3A, SNRPC, HNRNPDL, CCDC9, PRPF38A, TUBA1C, IKZF5, SYNCRIP, TANC2, ATF7, TBC1D10C, TTF2, HNRNPUL1, CFAP91, PHB1, UVSSA, RPL4, NUP35, PTCD3, TRA2A, EFTUD2, TASOR, TRPM8, YBX3, PPIA, PARP1, REXO1, HDAC2, PCBP1, KIF20A, CCDC71, BANF1, KHSRP, PSMA5, THOC6, HNRNPH2, H1-10, TF, NGDN, SNRNP70, ZSWIM9, RNGTT, CTCF, NUMA1, HSPA8, DDX1, RPRD1B, TIAL1, HNRNPA2B1, PCMT1, SLC25A10, GNL3, SRSF7, POLR2A, SNRPD2, SUPT16H, DPY30, WIZ, POLR2C, YLPM1, TRA2B, PHF3, RTCB, HNRNPC, THOC3, RPRD1A, PAF1, MCM7, SAFB2, SYF2, DDX24, ZMAT2, HNRNPU, SON, HNRNPH3, HDAC1, POLR2K, SFPQ, PSMC4, CTR9, HNRNPK, PLRG1, RPL24, IQGAP3, RPS15A, VIRMA, ZC3H14, RPL19, INCENP, NCOA5, SNRPD1, CCAR2, SKP1, YBX1, SCAF11, RPLP2, RPS25, FYTTD1, SSRP1, MACROH2A1, AURKB, NSA2, EIF4B, TARDBP, TOP2B, CUL4A, DDX39A, SETX, KRT18, SF3B5, THOC5, BRIX1, ZNF446, HSPA5, HNRNPL, NUDT21, SERPINB6, SNRPD3, KPRP, ATAD2, MTCH2, SLC25A32, SRSF3, DSC1, SNRPF, BAG2, SRSF1, PCMTD1, THOC2, DDB1, HSD17B4, XRN2, PSMD1, DHX15, LEO1, RBM8A, RPL11, DKC1, POLR2D, CPSF1, TGM3, PSMD2, CWC22, FBL, PPIL1, ERCC8, NOP56, ZSCAN12, PHIP, SMARCA5, MCM3, CUL5, RBM39, POLR2I, PHB2, ATG16L2, FHL2, TRIM28, ZFHX2, TASOR2, RPL7, RBBP7, RPS3, PCMTD2, MB21D2, RPL13A, GTF2H3, KIF14, SAG, BAZ1B, CBX3, MYL6, GTF2H1, THRAP3, SUGP2, ADAR, CLK3, DDX21, DDX56, CDC40, RBM45, SRSF8, CBX5, COL4A5, RPL32, PSMD11, H3-7, NKRF, PHRF1, PNN, L2HGDH, SNW1, MRPS31, ASH2L, RBM17, ELOF1, NUP210, FTSJ3, RPS16, POP1, RBM25, CDK2AP1, ELAVL1, ERCC6, TRIM21, SEC13, HSPA9, RPL7A, DDX17, HNRNPR, HNRNPAB, MAGOHB, MATR3, LGALS1, SAFB, UQCRC1, PCF11, H3-3A, BCLAF1, DEK, U2AF1, TFRC, TRRAP, H3C15, POLR2F, SRP9, SCAF1, NUP155, SKIC8, ILF2, GRN, RALY, TUBA1B, PRPF6, RPL14, RUVBL1, SF3B2, RPS8, VCAN, PPIG, SPTAN1, RNPS1, SUB1, DDX53, HSPB1, SLTM, IMMT, LMNA, RPL27, HNRNPA0, KMT2A, DNMT3A, MAGOH, RPS5, PGAM5, YTHDC1, SF1, DDX5, MFAP1, RBM14, RPS6, NSUN2, SF3B1, BCAS2, SUPT4H1, DLAT, KRT2, CUL4B, XRCC6, CENPV, TXN, HNRNPA3, SNRNP40, POLR2L, CSTA, WDR5, DDX39B, PRPF19, SF3B4, ELOC, FHL1, RPL6, KCNB1, RPS11, GTF2I, MCM5, ACTG1, VDAC1, ILF3, ZNF207, S100A11, RPS19, BUD31, SAP18, MICAL3, NCBP3, TUBB8, RPS9, CDKN2AIP, SF3B3, POLR2G, GPN1, SF3A1, VCP, CHTOP, WDR33, H1-5, TCEA1, MTA1, THOC7, SPEN

Column: 41556_2024_1401_MOESM2_ESM.xlsx-Supplementary_Table_6-Gene_names
Genes (375): RPS6, FHL3, POLR2F, CCDC71, DDX17, PPHLN1, ADAR, POLR2G, PPIL1, ZNF446, MYCBPAP, ERCC8, CHERP, SAP18, RPRD1B, SPTAN1, EIF4A3, POLR2A, RPL7A, EFTUD2, RPS18, NUP155, CDC40, CUL4B, RPS5, NCBP1, TBC1D10C, ERCC6, MATR3, ALYREF, KPRP, VDAC1, PHB2, WDR76, NFATC2, ILF3, THRAP3, BAZ1B, SUZ12, CDYL, PCMTD1, RBM14, DHX15, CBX1, H1-2, TASOR, HNRNPF, HNRNPU, THOC6, RPL19, RNPS1, THOC2, SNRPA, SAFB2, REV3L, DPY19L1, GNL3, DEK, BUD31, SPOP, RPL29, SUPT5H, ACIN1, ERH, NPM1, RPL27A, ELOC, RPS12, EBNA1BP2, MB21D2, HNRNPR, PRPF8, SNRNP70, HNRNPAB, RPS19, RPS11, DDX5, RPL18, POLR2C, SNRPD1, RPL11, RPL34, MRPS9, RPS23, TRA2A, EED, PRPF31, PARP1, HNRNPH2, POLR2D, H3-7, ZSWIM9, RPS16, GATAD2A, NDC1, YBX1, UQCRC2, RPL10A, SRSF3, SCAF4, NCOA5, RPL8, RPS28, MACROH2A1, RPLP1, RPL5, SNRPD2, DNMT3A, MRPS10, RPL13A, NHP2, SKIC8, RPS14, SLC25A13, LYZ, RPL27, RPSA, CSTA, PLEC, PRPF6, AKAP8, LMNA, BRIX1, HSPA8, PPIA, SLC25A1, MAGOHB, RPL30, RPS4X, HNRNPA2B1, H4C1, BANF1, CHD2, PRDX1, RPL18A, RBM28, GPN1, DSC1, SF3B1, NGDN, NUMA1, TARDBP, ZNF512, NKRF, NFIA, HNRNPD, SNRNP40, AURKB, RPL13, RPL7, NOL6, CENPV, CDCA8, HDAC2, SON, RAN, LGALS1, IMMT, MCM3, WTAP, SRSF9, RPRD2, DSG1, ERLIN1, TRIM21, NAT10, CHTOP, PRPF19, SPTY2D1, ZNF800, ZMYND11, ZC3H14, ELOB, NUP93, HNRNPM, RECQL5, CBX3, FHL1, PHF3, POLR2L, MAGOH, RUVBL1, CEBPB, CUL4A, EIF4B, SMARCA5, HSD17B4, RPL4, TOP2A, PCMTD2, SUPT6H, RPL12, XRN2, TOP1, RPS3, THOC3, DPY30, SNW1, SLTM, CDKN2AIP, RAB3GAP1, ERCC3, PHIP, SUPT4H1, FLNA, ACTL6A, VIM, TPR, FYTTD1, VAMP5, UVSSA, HNRNPL, FHL2, SRP14, SF3B2, HSPA5, NOP58, RUVBL2, DDX39A, SRSF1, RPL15, HDAC1, INCENP, SCAF1, ATF7, ZNF326, MTA2, SPEN, DDB1, RPLP2, DDX1, UTS2, POLR2E, PGAM5, SRP9, RBM10, RBMX, KRT18, NCBP2, RPAP2, UQCRC1, MAPK3, GATAD2B, SF3A3, NFIC, RPS25, RBBP7, SLC25A5, SF3A1, PHF2, DAP3, RPS3A, MRPS7, SNRPD3, SNRPC, CTR9, RBX1, KRT2, RTCB, U2SURP, RBM15, AAAS, SPTBN1, SNRNP200, YTHDC1, MTA1, LAMB1, RALY, H1-0, HNRNPDL, HSPA9, RPS19BP1, SNRPE, RPL3, SNRPF, THOC1, PNN, RBM12B, TRA2B, MRPL49, DDX56, IQGAP3, SETD2, TGM3, POLR2K, RBBP4, TAF15, DDX39B, POLR2I, SRRM2, SAFB, CLTC, ZC3H11A, MKI67, RBM8A, LEO1, H1-5, ILF2, GRN, RPRD1A, NSA2, DDX50, YBX3, RPL14, DHX9, PHB1, TOMM22, GTPBP4, PTCD3, CBX5, HNRNPH3, HNRNPH1, THOC7, ZSCAN12, GLE1, TASOR2, DDX21, RBM22, DDX24, TF, GTF2H1, SMU1, HNRNPA3, NUMB, RBM17, THOC5, GAR1, SNU13, NCBP3, SCAF11, MCM7, PCBP1, RPS8, SETX, CDC73, TFRC, RPL6, MPHOSPH8, LMNB1, MRPS23, SF3B3, H2AC21, POLR2H, LMO7, IWS1, MCM5, SUGP2, KMT2A, SRSF7, JUP, HNRNPK, POLR2J2, POLR2B, SLC25A10, RPS9, DKC1, PCMT1, STAU2, TXN, KAT7, VDAC2, DLST, MRPS27, U2AF2, BCLAF1, AFTPH, ELAVL1, PAF1, RSL1D1, ZYX, SRSF10, STOML2, NUP35, PHRF1, TTF2
